Paper: PMC7750831
Source: Rummagene, which extracts columns of genes from supplementary tables. Genes are given as human symbols even where the study used another organism, and not in the table's order.

Column: main.nxml--Batch_Code
Caption: conventional non-ionic surfactants on the EE% of proniosome preparations after hydration is displayed in **Table 2**  Effect of formulation parameters on physicochemical characteristics of prepared proniosomesF1F2F3F4F5F6F7F8F9F10
Genes (8): ATP5PF, F10, F2, F3, F5, F7, F8, F9
